Paper: PMC12605225 (part 1 of 6)
Gene lists read by software from the paper's tables and supplementary files (Rummagene). Names were converted to human gene symbols, whatever the organism studied; row order is not kept.

Column: mmc2.xlsx-Sheet1-Unnamed_10
Genes (5): ERP29, PEX1, PEX6, HSP90AA1, ANGPTL4

Column: mmc2.xlsx-Sheet1-Unnamed_11
Genes (6): CYP21A2, EDNRB, CYP11B1, SCNN1B, CACNA1H, CYP11B2

Column: mmc2.xlsx-Sheet1-Unnamed_12
Genes (7): RNASE7, CAMP, GBP3, GBP5, GBP1, GBP2, GBP7

Column: mmc2.xlsx-Sheet1-Unnamed_13
Genes (5): TREX1, THAP9, L1TD1, MORC1, PGBD5

Column: mmc2.xlsx-Sheet1-Unnamed_14
Genes (10): GJA8, MIP, GJB4, GJA3, EPHB2, GJB2, ARC, PEG10, GJB6, CLDN16

Column: mmc2.xlsx-Sheet1-Unnamed_15
Genes (21): BMPR1B, BARX2, TMIGD1, MAPK14, THRA, SOX6, MYF5, FGF4, UNCX, WNT7A, FGF6, COL11A1, PKD1, MGP, SOX5, MPZ, CCN2, COL2A1, BMP1, OTOR, SOX9

Column: mmc2.xlsx-Sheet1-Unnamed_16
Genes (26): DHRS9, CYP11B2, AKR1D1, AKR1C2, HSD3B1, STARD3, EDNRB, AFP, CYP11B1, LHB, SRD5A1, CYP11A1, AKR1B1, AKR1C1, HSD17B10, TSPO, STAT5B, HSD3B2, AKR1C4, CACNA1H, DHRS2, CYP17A1, FSHB, AKR1C3, SCNN1B, CYP46A1

Column: mmc2.xlsx-Sheet1-Unnamed_17
Genes (32): PAFAH1B1, SUN2, NUBP1, TBCCD1, SUN1, AURKA, PLXNA2, DYNC1LI2, INTS13, NDEL1, NDE1, SYNE2, SPOUT1, MISP, KIF5B, EZR, MAD2L1, GPSM2, IFT20, DLG1, AKAP9, CEP83, PARD3, FHOD1, BICD2, ASPM, CCDC141, DLGAP5, PARD3B, RANBP2, NIN, PKHD1

Column: mmc2.xlsx-Sheet1-Unnamed_18
Genes (35): BLOC1S5, DNM2, BLOC1S4, KIF5A, AP3D1, DNM3, AP3M2, AP3M1, TMEM230, SNAP91, BLOC1S2, SYNJ1, BLOC1S3, RAB27A, DNM1, SPG11, BLOC1S6, KIF5C, TOR1A, BLOC1S1, KIF5B, DTNBP1, LIN7A, SNAPIN, CTNNB1, CDK5, AP3B2, AP1G1, TRIM46, AP3S2, AP3B1, RAB3A, PICALM, AP3S1, SNCA

Column: mmc2.xlsx-Sheet1-Unnamed_19
Genes (39): NEO1, ITGB1, ERVW-1, GCM1, CD81, MYMK, MYH9, ADAMTS5, CAPN2, SBNO2, CACNA1H, NPHS1, DOCK2, PTGFRN, CDON, KCNH1, WNT1, DOCK5, JAM2, DYRK1B, ADAMTS15, NOS1, ERVFC1, VASH2, DOCK1, SH3PXD2A, MYOD1, CD9, PLEKHO1, DCSTAMP, MYMX, TANC1, CAV3, ADGRB3, CACNA1S, ADAM12, TCTA, CD109, ERVFRD-1

Column: mmc2.xlsx-Sheet1-Unnamed_20
Genes (43): ADAM12, CACNA1S, CYP19A1, ERVH48-1, MYH9, CDON, WNT1, ERCC1, CCNG1, TCTA, CACNA1H, DYRK1B, CD109, ERVFC1, NOS1, JAM2, PLEKHO1, CAV3, ADAMTS15, NPHS1, DCSTAMP, ERVW-1, ITGB1, MYOD1, MYMX, GCM1, CD9, VASH2, KCNH1, CAPN2, SBNO2, NEO1, SH3PXD2A, ERVFRD-1, DOCK5, DOCK2, ADAMTS5, PTGFRN, CD81, TANC1, DOCK1, MYMK, ADGRB3

Column: mmc2.xlsx-Sheet1-Unnamed_21
Genes (53): COLEC11, CFLAR, VPS54, NPR2, PLSCR1, DNASE1L3, CASP7, HTRA2, CDK5RAP3, BBC3, DEDD2, CASP4, MADD, CASP12, CIDEC, XKR7, STK24, AIFM3, DFFA, TOP2A, ERN2, TRPC5, AKT1, XKR6, GPER1, ACIN1, FOXL2, CASP8, ACVR1C, ENDOG, XKR5, SHARPIN, KDM4A, BOK, BLCAP, XKR4, BNIP1, DICER1, XKR8, EXOG, NFKBIZ, CECR2, XKR9, TAOK1, CASP5, CIDEB, CASP6, DNASE2, DFFB, CAPN10, DNASE2B, CASP2, CASP3

Column: mmc2.xlsx-Sheet1-Unnamed_22
Genes (61): TYRP1, AP3B1, RAB32, APOE, BBS5, AP1S2, HPS6, AP1B1, ASIP, BLOC1S2, CD63, SHROOM2, KIF13A, DCTN2, DTNBP1, HPS5, SNAPIN, RAB38, MYO5A, BLOC1S5, VPS33B, HPS1, RAB17, VPS33A, MYO7A, MREG, AP3D1, HPS4, BLOC1S6, PIKFYVE, BLOC1S3, ABCB6, AP1M1, BLOC1S1, RAB1A, RAB29, MLPH, ANKRD27, MKKS, AP1S3, RAB11A, DCTN1, RAB11B, AP3S2, ARL6, HPS3, BACE2, RAB27A, BLOC1S4, BCL2, BBS2, AP1G1, SHROOM3, AP3S1, BBS7, AP1S1, PMEL, POMC, LYST, AP3M1, GPR143

Column: mmc2.xlsx-Sheet1-Unnamed_23
Genes (63): TMED2, AP1AR, MAP4K2, EXOC6B, TRAPPC10, GBF1, ARFGAP3, PPP6C, PREB, TRAPPC4, NLGN1, SEC16B, TRAPPC9, TRAPPC2L, PDCD6, EXOC2, SEPTIN5, CLASP2, EXOC7, TRAPPC3, EXOC6, TMED9, TMED10, EXOC5, CLASP1, EXOC1, CEP19, TFG, EXOC4, KLHL12, SCRIB, IRAG2, TRAPPC8, C17orf75, NAGLU, TRAPPC5, STARD3, TRAPPC1, TBC1D23, EXOC8, YKT6, PSEN1, WDR11, EXOC3, SNAP23, STARD3NL, TRAPPC11, CSNK1D, TRIP11, TRAPPC13, TRAPPC2B, CUL3, SNAP29, AP1M2, PEF1, TRAPPC2, TRAPPC12, ARFGAP2, TRAPPC6A, SEC16A, FAM91A1, WIPI1, TRAPPC6B

Column: mmc2.xlsx-Sheet1-Unnamed_24
Genes (68): CFTR, TPRG1L, UNC13A, BLOC1S6, EXOC3, UNC13B, PLEK, UNC13C, STX3, CTBP2, RAB8A, VAMP3, STX11, EXOC7, KCNB1, RPH3A, NAPA, RAB12, STXBP2, RABEPK, STX19, VTI1B, EXOC6, SNAP47, RAB13, TRARG1, SV2A, SLC18A2, STXBP1, SYTL2, SNPH, YKT6, SNAP25, EXOC4, PRRT2, STXBP3, SYNJ1, CPLX2, LYN, NLGN1, P2RX1, RAB44, SEPTIN5, RAB3D, SNAP23, STX1A, VPS11, RAB3C, BTK, EXOC6B, STX2, RAB8B, RAB3B, EXOC8, STX1B, EXOC2, SNCA, SNAPIN, SYK, RAB3A, ERC2, PPFIA3, SNAP29, SCRIB, EXOC1, VPS18, EXOC5, PSEN1

Column: mmc2.xlsx-Sheet1-Unnamed_25
Genes (91): POPDC1, KCNB1, STX2, AHCYL1, VTI1B, PPFIA3, EXOC6, ATG14, SNAP25, RAB8A, MSN, EXOC4, EXOC7, VAPA, STX17, EXOC5, VAMP8, RAB12, EXOC6B, ICAM1, RAB3C, SNAP29, RAB13, TPRG1L, PDZD8, ESYT3, STXBP2, STX4, VCAM1, STXBP1, RAB3D, VPS11, CALM1, STX1A, STX12, YKT6, STX1B, SYTL2, STX11, SNX3, RAB3IP, EXOC2, CHP1, SYT1, STX7, PLEK, GRAMD2A, RABEPK, CFTR, BLOC1S6, USO1, NDRG4, STXBP3, ESYT1, SNPH, CEP290, CAV2, STX3, RAB3A, TSNARE1, STX5, STX19, EZR, CTBP2, PEX16, UNC13A, RAB7A, UNC13C, ROCK1, STX6, CLN3, PACS2, VMP1, EXOC3, STX10, VPS18, UNC13B, EXOC8, PSEN2, RAB8B, RAB3B, PEX26, STX8, VAPB, CPLX2, VAMP3, EXOC1, STX16, ATP2A2, ESYT2, CEP83

Column: mmc2.xlsx-Sheet1-Unnamed_26
Genes (95): KRT15, KRT5, KRT77, CSNK1A1, NEFL, NEFM, KRT19, ATXN3, KRT3, KRT34, KRT9, RAF1, SYNM, NDEL1, ARHGEF28, KRT28, KRT85, PLEC, KRT80, KRT16, PKP1, BBLN, MACF1, KRT33A, KRT13, NEFH, KRT20, KLHL24, KRT12, SACK1H, KRT73, KRT86, VIM, KRT37, KRT35, EVPLL, TOR1A, KRT71, KRT36, MTM1, ATF2, VPS54, CLN8, KRT32, KRT81, AGFG1, KRT83, KRT79, KRT7, KRT10, PPL, TCHH, KRT76, DES, KRT25, KRT4, KRT84, KRT38, KRT6B, KRT24, KRT6C, INA, KRT72, EPPK1, KRT33B, KRT18, KRT27, SYNC, LOC100653049, SHH, KRT6A, KRT75, GFAP, BFSP2, KRT14, EVPL, KRT17, SOD1, BFSP1, PKP2, KRT78, ATP8A2, KRT39, KRT74, ERBIN, KRT40, KRT31, KRT82, KRT23, KRT2, DST, KRT26, KRT1, DNAJB6, DSP

Column: mmc2.xlsx-Sheet1-Unnamed_27
Genes (96): SORL1, TAF8, OS9, SUN1, FKRP, VPS13C, GM2A, FTL, FTMT, RIT2, PML, TXN, HEXA, ANK3, HEXB, ARL2, CIZ1, AKT1, UVRAG, HK1, ARHGAP21, TOPORS, GPAA1, APOE, PSEN1, NR5A1, S100A9, S100A8, TWF1, GOLPH3, PDIA2, TBCCD1, DBN1, VPS13D, ARL2BP, KDELR3, RANGAP1, TMSB10, MORC3, TWF2, SUPT7L, HK2, HNRNPU, SPOUT1, TMED2, POLR2M, CD4, TMSB15B, SP100, GPSM2, CALR, SUN2, PFN4, TMSB4Y, FTH1, BDH2, CAV1, ATP2A1, CHCHD10, SIRT1, GAA, PARK7, CCDC88A, PINK1, CASQ2, FTHL17, DZIP1, SRGN, MYZAP, HSP90B1, ANKRD13C, SYNE1, ATP7B, BBS4, RER1, ASPM, KDELR2, SRI, TMSB4X, PAFAH1B1, TMSB15A, TSPO, KDELR1, NAGLU, CDK5, BARD1, AKAP9, GSN, SKP1, HSPA5, VPS13A, TAF3, FREY1, SCIN, INSIG1, INSIG2

Column: mmc2.xlsx-Sheet1-Unnamed_28
Genes (108): HBM, PTGS1, ABCB6, SOD3, PRDX2, LANCL1, CLIC2, PARK7, TXNRD2, MGST1, PXDN, MTARC1, SLC11A1, PTGES, KDM3B, TPO, GPX4, MGST3, GPX8, GSTT1, GSTK1, NNT, EPX, TXN, S100A9, PRDX6, ATP7A, NXN, PRDX1, FANCC, GPX7, ALDH1A1, SELENOT, RDH11, HBB, FABP1, HBD, SOD2, LPO, NQO1, UBIAD1, SELENOS, CAT, ALOX5AP, TXNRD3, GSTM1, GSTA1, DUOX2, TP53INP1, RDH12, SESN1, HBQ1, DUOX1, AIFM2, GSR, ABCG2, GSTO1, GSTM2, GSTZ1, ADH5, SLC39A8, IPCEF1, HBZ, NOS3, PTGS2, PRDX3, GPX1, PRDX4, CCS, LTC4S, HBG2, PXDNL, APOE, GSTM3, AKR1B10, SRXN1, ALB, ESD, GPX6, HBA1, AKR1A1, HBG1, MTARC2, GSTP1, GSTO2, AQP8, TXNDC2, SELENOW, GPX5, APOA4, PRXL2A, HP, MGST2, SESN2, CYGB, PIM1, TXNDC17, PRDX5, MT3, GPX3, SELENOF, APOM, TXNRD1, ADH4, MPO, GPX2, SOD1, HBE1

Column: mmc2.xlsx-Sheet1-Unnamed_29
Genes (111): CDH4, IQGAP1, PLXNA3, RNF6, NLGN3, SPAG6, BDNF, PRICKLE1, EIF2AK4, ADCY10, ULK2, SPART, SEMA3F, WASF1, CYFIP1, BIN3, ST8SIA2, SORBS2, ITGA4, PRMT2, EMX1, LAMB2, SPG11, SLC9A6, NDN, CPNE1, ALCAM, SOX9, STK11, AUTS2, COBL, FLRT3, EDN1, TNN, ULK1, USP9X, LLPH, POU4F2, RND2, DCAF13, MAP2K4, SEMA5B, PAK6, POSTN, AURKA, MEIS1, PDLIM5, SLIT1, EPB41L5, SLC39A12, C9orf72, DDR1, GDF9, CDKL3, DVL1, LPAR3, SEMA3A, SLIT2, NIN, ITGB1, TIAM1, IMPACT, MAP1B, FOXL2, NDEL1, CYFIP2, FLRT1, SEMA7A, SSNA1, PRKCZ, TMEM108, TGFBR2, SRF, PLXNA1, RAPH1, KMT2D, PRKG1, TNR, ADRA1A, LHX2, DCLK1, GATA4, EFNA5, NRN1L, WNT5A, TSC22D4, EXT1, IST1, NPR2, NRP2, NRN1, RARG, CTNNB1, EDN2, RYK, LIMK1, SEMA5A, CDK5, MEX3C, APP, EDNRA, ARIH2, S100B, HDAC6, VCL, POU4F3, SLIT3, SH3GL2, EDN3, NRP1, PPP3CB

Column: mmc2.xlsx-Sheet1-Unnamed_30
Genes (127): GPM6B, OLIG2, KLK6, SLC25A46, MAP2K1, SOD1, HRAS, QKI, AKT2, ILK, PALS1, ID4, ASPA, AFG3L2, ACER3, NKX6-2, PIKFYVE, SH3TC2, MAPK1, SOX10, BCAS1, NAB2, AKT1, NFASC, TNFRSF21, RAF1, B4GALT5, ORMDL3, MAP2K2, LPAR1, POU3F1, MBP, SIRT2, ITGB4, PLLP, PPP3R1, NTRK2, HYCC1, TMEM163, MAL, GJC3, TPPP, CD9, UGT8, GPC1, KCNJ10, TSPAN2, MYOC, HEXB, MAL2, MTMR2, ORMDL1, NF1, ZNF24, B4GALT6, LARGE1, ERCC2, NCSTN, POU3F2, NAB1, ADGRG6, SKI, FA2H, DHH, ERBB2, GRB2, ABCD1, CLU, EIF2B2, NCMAP, CLDN5, GNPAT, LGI4, ABCD2, TENM4, DAG1, KEL, MOBP, CLDN11, MAPK3, FIG4, MALL, SCN2A, PARD3, DICER1, PTEN, POMGNT1, EIF2B4, CMTM8, MIOS, PPARD, XK, SLC8A3, SBF2, SOS1, CNTN1, SERINC5, ACSBG1, EPB41L3, GAL3ST1, CNTNAP1, GALC, PMP22, MYRF, PLEC, PRX, ERBB3, CXCR4, MARVELD1, NDRG1, JAM3, SCN8A, ARHGEF10, DEGS1, MPZ, PLP1, EIF2B5, ABCA2, HES5, ANK2, TLR2, EGR2, AMIGO1, ATRN, TSC1, HEXA, MAG

Column: mmc2.xlsx-Sheet1-Unnamed_31; mmc2.xlsx-Sheet5-Supplemental_table_5_The_12_major-terms_of_human
Genes (135): PRSS55, CCT4, NRCAM, FUT3, FCN1, B4GALT1, CCR7, FETUB, TEX101, CASP3, ZAN, LY6K, CD81, SPA17, FCN3, NCAM2, CNTN6, CNTNAP3, CADM1, DCST1, PLXND1, GAP43, MEGF8, PCDHB6, HSPA1L, TUB, ZPBP, FOLR3, DLG1, DOCK8, ACR, VCAN, CNR1, NEXN, SPAM1, ZP2, CCT5, COLEC12, ADAM18, CCT8, ADGRB1, CLEC4M, ST6GALNAC6, FREY1, AMIGO1, ADAM32, CDK5R1, ROBO2, EMB, CCL19, PECAM1, ZP4, UBAP2L, CD36, FOLR1, CLEC7A, PALLD, NCK2, FCGR1A, CRTAC1, TNFRSF21, ROBO1, FOXG1, CNTN4, TNN, ATP8B3, ADAM2, FEZF2, CXCR4, ROBO3, ALDOA, PRSS37, CD226, EPHB3, CCT3, PCDH12, EPHB1, RTN4, NTM, MYPN, EFNB3, DSCAML1, TREM2, CRISP1, EPHA4, MEGF10, CRTAM, EPHA3, DSCAM, SPACA4, VDAC2, TCP1, NRP1, CD5, PEAR1, EXT1, PRF1, CORO1A, SEMA5A, IZUMO1R, APP, CNTN2, SPPL2C, SCARB1, CCL21, FOLR2, PCDHA7, CD9, SPACA3, DOCK2, IZUMO1, ZPBP2, ROBO4, CLGN, MSN, PCSK4, TMPRSS12, CD209, TULP1, CCT2, ZP1, EPHB2, NCR3, SPESP1, CNTNAP2, CD6, DCST2, CCT7, ZP3, OPCML, IGSF9, FCN2, NDN, ARHGAP35, JMJD6

Column: mmc2.xlsx-Sheet1-Unnamed_32; mmc2.xlsx-Sheet5-Unnamed_1
Genes (134): GZMA, HAMP, PRF1, CTSH, ELANE, HRG, PRDX1, PLA2G2A, PF4, TAP2, S100A12, FCGR2C, FCGR3B, TREM1, KLRF2, RAET1G, B2M, NINJ1, GBP7, DEFB103A, H2BC12, GBP5, PLEKHM2, TUBB, KIR3DL1, DEFA3, DEFA4, PGLYRP3, CLEC2A, NKG7, SLAMF7, CAMP, GSDMB, EMP2, CHGA, GZMH, AZU1, CD2, RAB27A, PGLYRP4, C8G, ARL8B, GAPDH, ULBP1, TUBB4B, DEFB4A, GBP1, ROMO1, GZMB, APOL1, CORO1A, MUC7, NLRP6, HTN1, KLRK1, CRTAM, DEFB132, HLA-A, STAT5B, CFHR1, GBP2, CEBPG, CFHR5, HTN3, FCGR1A, C6, MICA, F2, TRA, HMGN2, PPP3CB, LTF, KRT6A, CCL13, RPL30, GBP3, STXBP2, CST11, DEFA6, DEFB128, TRB, LAG3, RNF19B, C9, CADM1, P2RX7, GNLY, PTPN6, LCE3B, ULBP2, DEFA1, LYZ, IL18, FCGR2A, PGLYRP1, HPRT1, DEFB118, DCD, MBL2, GZMM, FCGR2B, EBAG9, LCE3A, CTSG, MICB, C3, C8B, SEMG1, C5, ULBP3, DEFB136, RAET1E, VAMP2, VAMP7, FCGR3A, LYST, MYD88, RNASE7, DEFA5, RPS19, UNC13D, KIF5B, ATN1, CFHR2, SH2D1A, CTSC, IL7R, C8A, C7, H2BC11, SCNN1B, LCE3C, TUSC2, LYZL6

Column: mmc2.xlsx-Sheet1-Unnamed_33
Genes (205): FAT1, ANKFN1, CCL4, MYO9A, FRMD4A, IGF1R, NHERF1, MAD2L1, RHOQ, MYH9, NDC80, NSFL1C, SCRIB, ALPK2, LRRC7, RHOJ, DLG2, DLG4, CRB1, LLGL2, GPSM2, ILK, CAP2, FERMT1, SDCCAG8, PDLIM1, PDCD6IP, LMNA, MARK2, NUMA1, FSCN1, RAP2A, BRSK2, STK11, CYP26B1, SPRY2, RAB11FIP2, KIF26B, ACTR2, RHOBTB1, WNT5A, WNT7A, SPN, FEZ1, BRSK1, JAM3, ENKD1, CDC42, PTK7, GJA1, INSC, ITGB1, CAMSAP3, MTCL1, DLG3, HTT, PLK1, CCL19, IFT20, PARD6A, SNX27, CYTH1, KIF25, WNT11, RHOU, HDAC3, KIF2C, RAC3, FGF13, RHOG, CCL21, NPHP3, SYNE4, TCIRG1, HES1, CLASP1, ARF6, CRB3, MAPRE1, LLGL1, MISP, DLG5, FOXF1, MYO18A, HES5, CLIC4, DST, PTK2, RAB10, OOEP, LIN7A, MSN, PARD3, STK25, KAT5, FSCN3, CTNNA1, LAMA1, CDX2, ACTB, KIAA1614, DOCK2, UST, PARVB, PATJ, NEK3, WDR1, SAPCD2, UBXN2B, RHOBTB2, AMOTL1, DOCK7, FGF10, MAP7, PAX6, PARD6B, PAFAH1B1, KCNJ8, PRKCZ, DIAPH3, NDEL1, FAM89B, FSCN2, ACTR3, MPP7, CYTH3, GBF1, MOS, CRKL, TCF15, CRK, PRICKLE1, SHH, GPSM1, ERBIN, MAP4, FBF1, ARHGEF11, SPDL1, NDE1, ANK1, SPAG5, SIPA1L3, MCPH1, AQP1, PARD3B, CRB2, PDZD11, WWC1, PALS1, ARF4, SLC9A6, MAP1B, SIPA1, DCTN1, CD3G, CARMIL2, PKHD1, PHLDB2, SH3BP1, ATN1, CENPA, LHX2, FRMD4B, PARVG, CKAP5, RPGRIP1L, SLC9A1, NCKAP1L, EZR, CRTAM, RHOA, GSK3B, PRKCI, DYNLT1, FOXJ1, GOLPH3, OPHN1, WEE1, CDC42BPB, CAP1, SFRP5, PARVA, ZW10, AMOT, FBXW11, LIN7C, DLG1, LIN7B, CCR7, SPINT2, PARD6G, WNT7B, CLASP2, AMOTL2, ARHGAP35, CDK5RAP2, TRAF3IP2, CORO7, SPRY1, RHOV, RAC1, PKD1, TTC8, EPHB1

Column: mmc2.xlsx-Sheet1-Unnamed_34
Genes (209): APLF, ERP44, CLGN, SACS, CRTAP, CHCHD4, HSPB2, DNAJC25, PPIB, CCT2, NUDCD3, TCP1, PPIF, CWC27, FKBP10, DNAJB2, PDIA5, RANBP2, WDR83OS, HSPB6, CDC37, TTC1, PDILT, PPIAL4G, UMOD, PPIAL4E, CCT4, MPDU1, SELENOF, HSPA4L, CCT8, ANP32E, PEX19, CALR3, FKBP11, HSPB1, PPID, P3H1, CRYAA, ZPR1, CCT6B, PPIL1, FKBP9, NPPB, HSPD1, APCS, PFDN2, HSPA8, CCT3, DNAJC5, HSPA1A, HSPA2, PTGES3L, MESD, PFDN6, HSPA1B, DNAJB6, CCT7, CCT5, CCT8L2, TBCE, CLU, TBCC, HYOU1, NPPC, P4HB, CLPX, ALG12, PDCL3, DNAJC21, GRPEL1, CDC37L1, DNAJC7, HSP90AB1, AIP, DNAJB5, BAG1, NFYC, DNAJC24, TBCA, PPIL2, PPIG, PPIE, HSP90B1, FKBP5, ERO1A, DNAJA1, DNAJB11, CANX, UNC45A, HSPA5, DNAJC3, ATF6, CRYAB, FKBP2, DNAJC19, HSPA6, HSPA1L, PDRG1, TRAP1, PPIC, DNLZ, TBCD, WFS1, TTC4, SDF2, PPIAL4H, PDCL2, PFDN5, CHORDC1, MOGS, DNAJA4, GAK, DNAJB4, CALR, ERP27, TOR2A, DNAJB7, RUVBL2, UGGT1, FKBP6, PPIL3, GRPEL2, BAG3, QSOX2, DNAJA2, TBCEL, HSPA9, POFUT3, RP2, LMAN1, DNAJC4, WIPF1, RIC3, DNAJB12, FKBP1B, NPPA, PPIAL4A, DNAJC18, FKBP4, HSP90AA1, ENTPD5, PDIA2, CSNK2A1, LTBP4, DNAJB13, PPIA, ZMYND10, NKTR, DNAJC10, HSPH1, QSOX1, DNAJC1, NUDCD2, PPIAL4C, BAG4, PTGES3, MKKS, PPIAL4F, PFDN1, HSPA14, DNAJC2, BAG2, ERP29, LYRM7, SDIM1, VBP1, PRDX4, UNC45B, HSPA13, TBCB, VAPA, FKBP8, DNAJB1, AHSA1, B2M, KHSRP, ENGASE, AHSP, SIL1, CCDC47, DFFA, BAG5, HSPBP1, HSPE1, DNAJA3, TOR1A, PPIH, TXNDC5, LMAN2L, HSPA4, PPIAL4D, DNAJB14, PDIA6, PFDN4, NUDC, DNAJB8, ST13, TOR1B, SDF2L1, ARL2, PDIA3, NGLY1, CD74, HYPK, CCT6A, PDIA4, ERO1B, FKBP1A

Column: mmc2.xlsx-Sheet1-Unnamed_35
Genes (311): GRAMD1A, AMBRA1, TEX264, RAB33B, CHMP1B, CHMP5, YOD1, ARFIP2, EMC6, UVRAG, RAB1A, MAP1LC3B2, RETREG3, MAP1S, SEC16B, VPS39, ATG14, CLU, EI24, PIM2, SBF2, CLN3, BAG3, SMCR8, MFSD8, UBXN2A, PDCD6IP, SPATA33, CTSK, ULK2, PIP4K2B, MFN2, ATG5, CLEC16A, UFC1, GPR137, NPC1, CHMP1A, VPS37B, TOLLIP, CALM1, TMEM39A, SMURF1, CHMP3, HDAC10, C9orf72, S100A9, SLC25A46, VPS37C, ATG4A, HMOX1, TAFAZZIN, TSG101, VPS51, TBC1D14, ILRUN, ATG101, PLAA, RMC1, DNAJC16, ZFYVE26, CHMP2A, SNX7, SNAP29, ATM, RAB35, MAPK3, HSPA8, ZKSCAN3, WDR47, STK35, STAM, GAA, OGT, ATG13, CHMP6, RAB23, RUBCNL, ANXA7, VTI1B, STBD1, BNIP3, UMOD, VIPAS39, HERC1, FUNDC1, SEC16A, ELAPOR1, NOD2, PRKAA2, VPS25, VPS13A, ARL8B, RNF41, CD84, GABARAPL2, STX12, TMEM59, SYT11, UBQLN4, ULK1, RIMOC1, XBP1, RETREG1, TIGAR, PEX2, PINK1, PIK3C2B, TFEB, BCAS3, UFM1, HDAC6, IRGM, VCP, OPTN, WIPI2, ATG9B, MAP1LC3A, TM9SF1, FUNDC2, ACBD5, PIK3R4, PHB2, EPG5, NSFL1C, CHMP7, STAM2, RAB24, SNF8, VAMP8, TMEM208, ULK3, TP53INP1, GABARAP, ATG3, SUPT20H, ATG9A, NBR1, PRKAA1, UFL1, ATG10, ATG2B, ABL1, PACS2, RAB39A, SRC, MOAP1, RNF166, MVB12A, TRAPPC4, HAP1, LRBA, VPS37A, TMEM41B, PHF23, CTSD, DAP, RAB19, WDR41, FNBP1L, VPS4A, RNF185, VPS16, MTMR3, TRIM17, RAB1B, SNX30, STUB1, RETREG2, SNAPIN, VTA1, TMEM74, WIPI1, CHMP4C, PJVK, GABARAPL1, RIPK2, RUFY4, NAGLU, HGS, MARK2, RUBCN, GBA1, PRKN, ZNF418, TGFBRAP1, NHLRC1, WDFY3, PTPN22, VPS37D, USP10, FIS1, VPS33B, LAMP2, ATG4B, SNX14, TAX1BP1, PSEN1, ATG4D, CALCOCO2, UBQLN1, UBA5, DIAPH3, USP30, STX17, SPG11, WDR24, WDR45, MTMR14, TECPR2, CHMP4B, VPS41, ATG7, MAP1LC3C, HSP90AA1, HMGB1, ATG12, SIRT2, VPS36, PGAM5, FBXO7, MTM1, LRRK2, MAP1LC3B, NRBF2, TOM1, ARSB, DDRGK1, RAB12, RAB7A, LGALS8, UBXN6, USP13, VPS11, C19orf12, PIK3CB, VAMP7, AP4M1, CHMP2B, VMP1, STK11, FOXO1, UBQLN2, VTI1A, TBC1D5, DRD2, LRSAM1, CREG1, ATP2A2, EVA1A, RAB43, WDFY4, CISD2, VPS4B, ATG16L2, RAB39B, SQSTM1, TMEM150B, IFI16, PARK7, ITGB4, ZFYVE1, UBXN2B, TBC1D25, VPS28, RB1CC1, INHBA, WDR81, PIK3C3, ATP13A2, DEPP1, S100A8, RAB8A, NOD1, DRAM1, MCOLN1, VPS18, TP53, RGS19, STING1, TMBIM6, TRIM5, BECN2, PIP4K2A, TCIRG1, VPS33A, ATG2A, AUP1, GPR137B, PLEKHM1, ATG4C, FBXL4, CHMP4A, ATG16L1, DRAM2, TECPR1, SRPX, LIX1, RNF213, LIX1L, SPATA18, BECN1, TP53INP2, MTOR, SH3GLB1, CLTC, PEX5, TRAF6, TBC1D17, IRF8, WDR45B

Column: mmc2.xlsx-Sheet1-Unnamed_36
Genes (458): LYZL6, KAT5, PSME4, AKAP4, TTLL1, CGA, NPHP1, TTK, FOLR3, INSL3, DPY19L2, TDRD5, TBPL1, KASH5, TMEM119, CFAP47, ZFX, SPAG6, PDILT, TRIP13, CCDC63, ZAR1, DCST2, CABYR, DCST1, DDX25, ETV5, SOHLH1, DDX4, EPC1, CATSPER2, NPR2, STRBP, WASHC5, MASTL, SPATA46, DZIP1, RPS6KB1, CTCF, TSSK1B, MEIOC, PLA2G3, MEIKIN, DLD, ACTL9, SOHLH2, BSPH1, RAN, ETV6, SPEF2, EFCAB9, IFT81, SUN5, CEP128, MLH1, GPR149, BRDT, ZMYND15, ARID4B, RNF17, NOBOX, PTCH1, CATSPERZ, PLN, ZMIZ1, ZP3, NANOS3, PYGO2, SUFU, AGO4, TDRD6, EIF4G3, ABHD2, KIT, WEE2, SPANXB1, DMRTB1, FER, TUBA8, KIF18A, HEXB, SLC26A3, TMEM95, FANCG, BMP4, CFAP157, HOOK1, PPP2R1A, CCDC38, STAU1, CCR6, TNFAIP6, ASPM, ATM, SELENOF, MYBL1, TDRD12, NME5, TMPRSS12, FSIP2, KLHL10, UBR2, PLD6, NPM2, CELF1, SOX30, RARA, DRC7, PIWIL1, ASZ1, DMC1, SOFU1, SOS1, FUT6, ITGB1, TDRD9, CFAP97D1, CFTR, FOXL2, PACRG, RXFP2, FBXO5, TNP1, DNHD1, BRIP1, CCNB2, CFAP54, TESMIN, ZBTB16, PAQR8, BMPR1B, PRKG1, DMRTC2, RNF2, SYCP2, CATSPERE, IHH, FOSL1, SRC, FOXO3, TEX19, SERPINA5, LIN28A, FAM9C, ZNF830, ARMC2, CEP131, SPO11, CELF4, ARMC12, SPEM1, GK2, PTK2B, DNALI1, DHH, ZAR1L, ADAD1, VDAC3, TSSK4, TDRD1, MTOR, DNAH1, ACVR1, FAM9B, SYCP1, CDKN1C, SYCP3, ZNF541, NPPC, SPAG16, FANCC, GARIN1B, PIK3CA, QKI, SEMG1, INHBA, FOLR1, SLIT3, VPS13B, RAD51C, CDYL, FAM9A, DNMT3A, RIMBP3C, SEPTIN4, CYP26B1, CFAP44, SEBOX, CFAP69, RHBDD1, JAM3, FANCA, MAST2, SPACA1, CIB1, SFRP1, STRA8, KNL1, PRM2, DIRAS3, OSBP2, EREG, SLIT2, ANGPT2, NDN, MAEL, UBE2J1, CXADR, GALNTL5, TDRKH, JAM2, NODAL, ZPBP2, CFAP43, WDR77, ORC4, STAU2, HSF2BP, ANG, RNF8, SPIRE2, SPATA22, TCP11, MOV10L1, CCDC42, CDC25B, KDM1B, SLIRP, PTX3, TTC12, DDX20, CCDC62, EIF2S2, SLC9A8, DDB1, RIMBP3, IQCF1, TIAL1, AMH, TAF1L, OOSP2, M1AP, RSPH1, MARF1, FBXW11, PTN, FREY1, ARID4A, TOPAZ1, DIAPH2, RIMBP3B, IGF2, SPIRE1, SLC22A14, CATSPER4, FIGLA, ING2, ROPN1B, CEP57, TOP2A, ACRBP, GDF9, ZSCAN21, PRMT7, SPACDR, ZNF449, FOXJ2, WNT4, SLC26A6, DCAF13, SMAD5, NANOS2, CFAP65, SPDYA, AGFG1, YTHDF2, SPACA6, RSPH6A, UBB, PLK1, MLH3, CCDC136, TSSK6, MEIG1, BBS2, LYZL4, NEURL1, SHCBP1L, CFAP58, AXDND1, IFT56, GMCL1, LGR5, MSH2, IHO1, DEAF1, TGFBR1, REC8, TMF1, DNMT3L, IQCN, DRC9, GLIPR1L1, SPACA5, TBC1D20, FNDC3A, FIMP1, FSHB, SPINK1, WT1, ZDBF2, CFAP221, FIGNL1, SPACA3, NCAPH, MEI4, ADCY10, PRKACA, FOLR2, DND1, METTL3, BCL2L1, CHD5, MNS1, MEIOSIN, MDK, KMT2D, CATSPER3, FSHR, HORMAD1, HSPA2, MAJIN, BTBD18, PFN4, ZPBP, INHBB, EDN1, OCA2, TDRD7, MKKS, PANK2, AFF4, KCTD19, UBE2B, H2BC1, SPAG17, TEX11, PITHD1, ADAM2, BAX, TERB2, CRISP1, SPPL2C, CFAP206, CD9, PYGO1, ROPN1L, DYNLL1, UCHL1, YTHDC1, AKT1, RPL10L, SEPTIN1, TSSK2, CCNA1, RPS6KA2, SEPTIN14, ROBO2, NANOS1, VPS54, EHMT2, IZUMO1, DMRT1, ROPN1, TPGS1, SIX5, SPESP1, TEX14, BRME1, EDNRA, RFX2, YBX2, ADAD2, MECP2, TUT7, PRSS37, GMCL2, PDE5A, IZUMO1R, SMARCA2, CFAP73, FOXJ3, REC114, NDC80, FXR1, SEMG2, SPAM1, NSUN2, DMRTA2, KLC3, GARIN1A, TTC21A, TUT4, TAFAZZIN, PANX1, ELSPBP1, CTCFL, EQTN, FOXC1, KDM3A, DAZL, NCAPH2, FMN2, SPINK2, FZD4, TNP2, TBC1D21, TAF4B, CATSPERD, TEX15, SPATA16, PTEN, SLC25A31, BBS4, CTNNB1, SBF1, HMGB2, PICK1, SLC71A1, CATSPERT, SPEM3, PRDM1, RBM46, H1-7, GSK3A, TUBB8, ZFP57, ERCC1, BCL2, TRIM75, DEFB1, PAFAH1B1, NECTIN2, PIWIL2, TRIM28, GLI1, ACTL7A, MEIOB, PAQR5, PRM1, CCNB1IP1, PCSK4, ZGLP1, YTHDC2, SRPK1, BRCA2, PAQR7, AURKA

Column: mmc2.xlsx-Sheet1-Unnamed_37
Genes (474): JAGN1, BRAF, SREBF1, PRICKLE1, MYO19, ACVR1C, OLFM2, STX1B, GJA1, CAMK2G, KCNB1, BRSK1, CTAGE9, SMPD3, ABCA12, UBE2Q1, VAMP8, RAB12, ARFGAP3, NAGPA, VAMP2, STX2, CTAGE8, EXOC6B, SLC38A5, GHRH, SLC22A5, CPLX1, SYK, CCL5, EXOC3L4, TPH1, ATP7B, FOXD1, TMEM79, ENG, KCNA2, SYT1, SLC30A1, EXOC3L1, TANGO2, SNAP25, AP1G1, PDIA4, GNPTAB, ZP4, SUCNR1, PRF1, AP1S1, INHBA, PTPRN, NRXN2, COMT, RAB8B, SNCA, EDN1, CADPS, LTBP4, RAB3B, RABEPK, STEAP3, ATP4A, FGG, NECAB3, CGA, RAB3C, SLC17A3, GOLPH3, CBLN1, NF1, SLC38A3, FCER1A, ASIC1, PRRT2, SYT13, RAB10, TRPV1, SYN2, NEO1, ARHGAP17, DOC2A, ATP1A1, CFTR, EXOC2, ADORA2B, CTBP2, TSPAN18, KCNQ1, TRPV4, SERPINE2, VIP, SYT12, SYT5, SCRIB, ABCB1, AP1M2, TNFAIP2, SCAMP1, SLC47A2, LTBP2, ANXA3, HIF1A, TRARG1, BLOC1S3, ANK1, TANGO6, SNAP29, STX11, GHRL, TMED2, SEL1L, ATP1A4, LAT, CTAGE4, STX1A, SYT15, SLC67A1, RIMS2, GCGR, SLC47A1, SLC44A4, RAB3IL1, DVL1, SEPTIN5, KCNT2, VTI1B, TVP23A, GSDMD, NOS2, PLEK, RAB13, CCL3, LYN, GPR119, MYH9, ABCA3, SNX19, NIBAN2, TYRO3, CLTRN, SLC40A1, NRXN1, PPP3CB, SYT17, RAB27A, PINK1, RAB11B, VPS11, UNC13D, SMAD2, SNPH, FZD4, SYT4, NLRP5, STX3, SLC30A4, PLA2G3, DNAJC5, HCK, CBLN4, LLGL2, LGI3, ATP1B3, SYTL3, CTAGE1, PCLO, GNAT1, MAFA, RAB44, ITSN1, USE1, ADCYAP1, CCL8, PIK3C2A, LOC102723475, TACR2, EDNRB, TMEM163, RAP1B, WASHC1, MECP2, CPLX3, SLC18A2, FXYD2, HRH3, CPLX4, TPRG1L, NKG7, STXBP1, RBM4, ABCC1, KCNIP2, PTGDR, SNCG, ABCC4, RIMS1, ATP1B1, APBA1, PCSK6, ERP29, KCNQ3, PCSK5, VGF, FCGR3A, CCDC186, GPR68, WASHC3, PAK1, LAT2, TVP23C, SELENOT, COPG1, NPPA, PRKCE, S100A13, COPS5, CDK16, KCNJ8, P2RX7, HNF1B, PTPRN2, FKBP1B, SLC22A2, CKLF, FAM3B, SYT7, DNM1L, RPH3A, CYB5R4, GPR15LG, MERTK, ARHGAP44, SYT11, CRHR1, SNAPIN, HAP1, EXOC3L2, SLC16A2, TMED10, SYNGR2, SYTL2, ARL8B, RABGEF1, VPS18, PTGDS, ABCG2, EXOC3, MIA3, EDN3, KCNK5, KCNE2, COMP, PARK7, SDF4, RAB11FIP5, KPNA4, CTAGE6, STEAP2, CPLX2, VAMP3, MTTP, EXOC8, NAPA, SYN1, OTOF, CCR1, P2RX1, SYT3, KIF5B, ATP1A3, SELENOM, WLS, ABCA1, RAB25, EXOC7, DYNLL1, GAL, SYT2, GRM2, RCN3, STXBP5L, GIPC1, WNT7A, TRIM72, SYTL1, COPG2, SYNGR3, ARFGEF2, CHGA, EXOC5, FFAR4, AXL, ATP1A2, PPFIA3, SNAP23, RAB11FIP1, LIN7C, PRSS12, STX4, BCR, KCNE5, KCNE4, RIMS4, KCND3, STXBP5, VAMP7, CAVIN1, FURIN, RAB11FIP2, NOTCH1, SYTL4, LLGL1, CLNK, ABCB11, ATP4B, UNC13A, NSF, IL1RN, SLC27A1, TMEM38B, GATA3, CADPS2, MILR1, PPY, SLC16A10, SLC8A2, SLC4A4, PIP5K1C, EXOC4, PTGS2, KCNE3, YKT6, SCAMP5, EQTN, KCNH2, NEUROD1, GNRHR, TRAPPC11, ABCC5, GHRHR, IL6, TMEM167B, FGF7, TSG101, MRGPRX2, AP1B1, MC4R, RALBP1, UNC13B, FGF10, GLP1R, SVBP, LIN7B, KCNA5, RAB1A, KLRF2, EXOC1, SLC32A1, MYO1G, RAB11A, ILDR1, SCG2, TXLNA, CRHBP, RAP1A, TVP23B, NR4A1, ARFGEF1, ATP12A, STX19, TRPV6, ATP2B1, AQP1, RAB31, LEP, CPLANE2, SLC35G1, SLC29A4, UNC13C, MON1A, DOC2B, SCIN, M6PR, SLC30A8, RAB26, ABCC2, ATP1B2, PDZK1, RALA, RAB8A, CORO1A, HNF1A, CPE, ABCC8, NTRK2, SLC1A5, PORCN, KCNE1, NKD2, SYT10, CANX, RASGRP1, SYN3, MIA2, NLGN1, PIK3CD, PIK3CG, PDX1, MICAL3, BRSK2, GRM4, RIMS3, TGM2, PSEN1, EXOC6, SLC15A2, TMEM167A, SYCN, GHSR, RAB3A, SLC30A10, BLOC1S6, KIT, PAFAH1B1, CREB1, WNK4, SRCIN1, SNAP47, NR4A3, ARL4D, LIN7A, CREB3L1, GRP, SERP1, CBL, RPH3AL, KCNK18, BTK, PDZD11, CDK5, SYT9, SYT6, STXBP2, SCRN1, PPT1, ATP2B3, CARTPT, ACVR2B, SLC9A1, SLC24A4, RAB3IP, SYTL5, FFAR1, ERC2, C1QTNF5, RAF1, STX17, OSCP1, WIPF3, SLC4A8, TMF1, RAB27B, RAPGEF4, TBX3, SYNJ1, SYT8, STXBP3, ILDR2, SCN11A, CTAGE15, BAIAP3, RAB3D, SYNGR1, SV2A

Column: mmc2.xlsx-Sheet1-Unnamed_38
Genes (515): BIRC6, ESPL1, ANAPC4, RAN, INCENP, POU3F3, CETN3, TGFB2, CCNB1, KIF4A, ZFP36L2, ANAPC11, NRDE2, CDK5, CHMP7, CEP55, DIXDC1, NCAPG, ANKRD53, CCND3, PARD6B, SON, CENPA, FSD1, ZNF16, ENTR1, SPIRE2, CDK7, CDC25C, SYCE2, MYH9, NSL1, ROCK1, BRIP1, MPLKIP, GOLGA2, AURKA, INO80, TOP2A, HAUS7, ORC4, ANAPC1, EXOC6, PDS5A, SEPTIN14, NEK2, MICAL3, ANKLE2, NUMB, RHOC, CCNG1, KIF18B, WAPL, KIF2A, SYCP3, STAMBP, SKA3, USP9X, HELLS, SIRT2, ANLN, LRRCC1, CINP, RTKN, CDC7, CDC14A, CENPW, KIF14, NEK9, VPS4B, KLHL21, CLASP2, TENT4B, TPPP, NCAPD2, CSNK1A1, BUB1, ZBTB16, LATS2, CCNF, SENP5, ENSA, SOX5, KIF20A, USP37, SKA2, TP63, PHF13, SYCE1, HMCN1, MAD2L1, POU3F2, MITD1, PSRC1, REEP3, PARD6A, SMC3, UBE2S, CDC25B, LLGL2, RECQL5, PLK5, AATF, RUVBL1, MAU2, CHMP1B, PPP2R2D, CDK6, ETV5, INTS13, SHCBP1L, MAP10, BORA, EFHC1, BRCC3, MAPRE2, CENPX, FGFR1, ERCC6L, CDT1, HAUS5, RALA, SYCE3, CCNE2, RHOA, RCC1, ZNRD2, TACC3, CABLES1, TRIM36, CCNT2, WEE1, SAC3D1, SEH1L, CENPS, RPS3, TIMELESS, PLEC, EXT1, CCNB2, CFL1, NUMBL, ANAPC5, CETN2, MYH10, KIF20B, CCNK, CHMP4C, RACGAP1, STAG1, LIG4, EXOC8, STAG2, NDC80, CEP164, KLHL42, BABAM1, HNRNPU, SDE2, NUF2, SYCP2, RHOB, EPB41, ASPM, ECT2, EXOC2, NDE1, MISP, HAUS1, ACTR8, TPR, CABLES2, KLHDC8B, PRKCE, SEPTIN6, EXOC1, ZNF207, TXNL4A, SPART, CKAP2, DYNLT1, SSNA1, CHMP2B, CDCA5, ZFYVE19, HEPACAM2, UNC119, SEPTIN4, FGFR2, PLK1, ZWINT, CHMP3, NR3C1, VPS4A, CHMP4A, CDK14, CCND2, PIK3CB, TERF1, SNX18, CDK2, SAPCD2, GNAI2, TDRD12, INSC, RBBP8, USP16, SPICE1, SACK1D, SMC2, KIF13A, ANAPC16, EXOC5, PARD6G, NEDD9, SPAG5, CDCA3, ZWILCH, GNAI1, DCDC1, BABAM2, NUMA1, RCC2, BMI1, PMF1, RAE1, LATS1, ESRRB, TACC1, CLTC, NSUN2, CUL7, SPATA22, SNX9, MARK4, EXOC4, TEX14, NUDC, PIK3C3, TUBA1A, CDC16, CDCA2, POGZ, WWTR1, CHMP4B, MAD2L2, KIF23, FZD7, CPAP, KIF2C, PRPF40A, GPSM2, CCNA1, NUSAP1, IQGAP3, RGS14, E4F1, KNL1, EML3, TIAL1, SPTBN1, SMC5, SEPTIN5, PARD3, CDK4, FBXL7, ERCC2, BUB3, FBXO5, WNT7A, TAFAZZIN, CNTROB, EML4, CDC27, BOD1, CHEK2, USP8, CLASP1, NCAPD3, ZW10, UBE2I, FIGN, WASHC5, TNKS, NSMCE2, DCT, ACTR3, ARF1, FZR1, NUP43, IST1, GNAI3, BIN3, KLHL13, ANXA11, TIPIN, AURKC, CENPV, CENPF, SGO1, BUB1B, RAD21, CDC6, PARD3B, DOCK7, CDK1, ZNF449, SPECC1L, KATNB1, HAUS6, RALB, CENPC, USP44, EXOC3, LMLN, RNF8, CCNT1, CHMP2A, BRSK2, CUZD1, TTC28, CENPT, CHMP1A, SPC24, NUP37, SEPTIN9, IQGAP2, CD2AP, TOPAZ1, ALKBH4, UBE2C, YTHDF2, CTDP1, SNX33, TRIOBP, HAUS4, HAUS2, CCSAP, TUBB, TSG101, AHCTF1, CCNE1, TTC19, BECN1, MIS18BP1, HMGA2, NEK6, KIFC1, DIS3L2, TPX2, ZFYVE26, ABRAXAS2, NOTCH1, CCNA2, ZC3HC1, CIB1, CCDC124, AURKB, HAUS3, MASTL, ANK3, ANAPC10, KLHL18, CDC23, CKAP5, BCAR1, SKA1, RASA1, BBS4, TEAD3, SEPTIN3, CDC20, PPP1CB, MAP4, KNSTRN, OIP5, HAUS8, PPP1R1C, CDK3, NEK3, WASL, CDC25A, ARL8A, SETDB2, SPIRE1, CEP63, SEPTIN1, CETN1, TMEM250, CCNG2, NEDD1, CNTRL, VRK1, KLHL22, CCNY, DYNC1LI1, SEPTIN2, NEK1, MAEA, SMC1A, KLHL9, CHMP6, NOX5, APC, MAD1L1, EVI5, HOXB4, ROPN1B, SPDL1, FUT9, GNL3, BOD1L2, SPC25, TUBA1C, CHFR, ACTR2, ANAPC7, PIMREG, CIT, CDC123, SPOUT1, PELO, SEPTIN11, MAPRE3, LEF1, SGO2, POFUT3, FMN2, CENPE, IQGAP1, STOX1, CCND1, MAP9, TOP1, KMT5A, PADI6, DYNLT3, ARF6, DCLRE1A, RAB10, RAB11FIP3, NEK4, PTTG1, SEPTIN10, EXOC7, PRC1, DCTN3, CLTA, TPRA1, PDCD6IP, ANAPC2, CECR2, PDS5B, PAFAH1B1, SEPTIN12, EPB41L2, LIG1, WNT3A, ARL8B, MCMBP, DYRK3, DSN1, NCAPH, KIF4B, KIF2B, JTB, SEPTIN7, SPAST, CCNB3, EXOC6B, ANAPC15, ROCK2, PPP1CC, LIG3, PPP1CA, RAB35, SMC4, CDK20, KNTC1, ARHGEF2, ITGB3BP, CUL3, TUBA1B, REEP4, FGF13, KIF11, BIRC5, NCAPG2, DYNC1H1, CKS1B, ARL3, ZNF830, CCNO, SYCP1, CDCA8, RB1, SEPTIN8, ANAPC13, CDC26, ARPP19, THOC2, INTU, MAPRE1, CHMP5, KATNA1, CKS2, STMN1, DCTN1, MIS18A, PKN2, AKNA, LZTS2, ING2, MIS12, USP39
